Source: Rummagene, which extracts columns of genes from supplementary tables. Genes are given as human symbols even where the study used another organism, and not in the table's order.

Genes (46): ACTBL2 ADCY5 BICC1 CASQ2 CDKN1A CEP85 CEP85L COG5 CTSB DOCK9 EYS FAM167A FHL2 FOXO1 GATA6 GOSR2 ITPR1 MECOM MFHAS1 MITF MSRA MSRB3 MTSS1 NFIA NKX2-5 NPR3 NUTM2E PARP11 PDZRN3 PKD1 PKP1 PSORS1C1 SAP30L SCFD2 SFRP1 SIPA1L1 SLC30A2 SMG6 STRN TBX3 TMEM198 TSPAN8 TTN WT1 ZFPM1 ZNF358
Column: 44161_2024_564_MOESM3_ESM.xlsx-Supplementary_Table_5-Unnamed_8

Genes (13): CLDN23 COG6 DEFB135 GPR22 HAND1 MYL4 OBSL1 PLN SH3BGRL3 TBX5 TM2D1 TNNT2 TRIM63
Column: 44161_2024_564_MOESM3_ESM.xlsx-Supplementary_Table_5-Unnamed_9

Genes (29): BTN2A1 C10orf88 CACNA1C CASQ2 CEP85L CFAP68 COG5 CRYAB DDN DLX3 EDC4 EXTL1 FAM47E-STBD1 FCF1 GRIA1 KCNJ14 LACC1 LAD1 LRIF1 MYBPC3 OGG1 PKP1 R3HDM4 SAC3D1 TCEANC2 TSPAN8 TTN ULBP2 ZNF184
Column: 44161_2024_564_MOESM3_ESM.xlsx-Supplementary_Table_7-Unnamed_2

Genes (35): ABCA8 AGAP1 ANKRD11 AP1AR ARHGEF2 BAG3 CACNA1C CACNA1D CFAP299 CRYAB DIP2B DUXB FOLH1 FREM2 GSTT1 HAND2 ID2 KCTD16 LRRTM4 MAPRE2 MYOM2 NOTCH1 NRG1 PKN2 PLCB1 PTPRJ S1PR2 SEMA3C SLIT2 TBX20 TDRD3 TIMP3 TRIM39 VTI1A ZFPM2
Column: 44161_2024_564_MOESM3_ESM.xlsx-Supplementary_Table_9-Unnamed_3

Genes (13): ALPK1 ATF1 DNMT1 DTNA FGF5 KBTBD11 KCNRG RPP21 SH3BP4 SYN3 TERF2IP UFM1 YIPF5
Column: 44161_2024_564_MOESM3_ESM.xlsx-Supplementary_Table_9-Unnamed_4

Genes (46): ACTN2 ALG9 ATXN7 BTN2A1 BTN3A2 CACNA1C CAMSAP2 CASQ2 CEP85L CFAP299 CFAP68 COG5 COMMD7 CRYAB CSRP3 DLX3 EDC4 EMC4 ESRP1 EXTL1 HSD11B1L JDP2 LACC1 LAD1 LGALS9C LRIF1 MNX1 MYBPC3 MYH7 NPR3 OAT PKP1 R3HDM4 SERINC1 SH3BP4 SLC35G6 SLC4A7 SPEM2 STUB1 TBC1D4 TCEANC2 TSPAN8 TTN ULBP2 ZNF184 ZNF358
Column: 44161_2024_564_MOESM3_ESM.xlsx-Supplementary_Table_10-Unnamed_2

Genes (116): ABCA8 ABITRAM ADCY5 ALG9 AP1AR ARAP1 ATF1 ATXN7 BCAP29 BLK BTN3A2 C17orf58 C5 C8orf48 CASQ2 CCDC141 CCDC54 CDKN1A CEP72 CFAP68 CHPF CNPPD1 CNTRL COX14 CYP4B1 DLC1 DYNC2H1 EDN2 ENAH EXTL1 F5 FAM110D FDXACB1 FOLH1 FRRS1L GATA4 GATB GJA5 GOSR2 GSS HBP1 HEY2 HSPB2 ITFG1 ITGB3 ITGB6 ITPR3 JAKMIP3 KCND3 LATS1 LBR LIMCH1 LTA MAT2A MFHAS1 MLF1 MSH5 MSRA MTMR9 MTSS1 MYL4 MYOZ1 NEIL2 NEK10 NETO2 NKX2-5 NSF OSBPL7 PDIK1L PDZRN3 PGBD1 PHKB PJVK PKP1 PLEC PLN PPP2R1B PRAG1 PSMC3 PSORS1C2 RCN2 S1PR2 SAP30L SBF1 SDR9C7 SEC22A SEMA3C SLC30A2 SLC35G5 SLC37A1 SLC39A6 SMG6 SMIM43 SQLE SRR ST13 STOM STRN TIFA TMEM198 TMEM245 TNFSF12 TRIM63 TUBB1 VSIR WNT9B WT1 XKR6 XPNPEP1 YWHAE ZFYVE27 ZKSCAN4 ZNF174 ZNF311 ZNF358 ZSCAN26
Column: 44161_2024_564_MOESM3_ESM.xlsx-Supplementary_Table_11-Unnamed_1

Genes (291): ABCA8 ABHD16A ABITRAM ACBD4 ACTBL2 ACVR1B ADCY5 ADK AGBL2 AJAP1 ALG9 ALPK1 ANKRD11 AP1AR AP3M1 ARHGEF2 ARMH4 ATF1 ATP9A ATXN7 BAG3 BAK1 BBX BCAP29 BLK BTNL2 C11orf52 C1GALT1 C4B C5 C8orf48 C8orf74 CASQ2 CCDC141 CD82 CDC27 CDKN1A CELF1 CEP112 CEP20 CEP72 CEP85L CFAP68 CHADL CHMP5 CHPF CLDN23 CNTRL COG5 COX14 CREB3 CRIPTO CRYAB CSNK2B CTSB CYP4A11 CYP4A22 CYP4B1 CYP4X1 CYP4Z1 DCAKD DCP1A DDAH2 DDR1 DEFB134 DIP2B DLC1 DLG2 DOCK9 DSG1 DUS4L EDN2 EGFL8 ELP1 ENAH ERBB3 ERI1 ESYT3 EXTL1 F11 F5 FAM107B FAM110D FAM167A FAM171A2 FAM241A FAM86B2 FBXO32 FDFT1 FDXACB1 FER FERMT2 FHL2 FKBP7 FLNC FMNL1 FOLH1 FRRS1L GABBR1 GATA4 GFRA2 GJA5 GLIS1 GNA11 GNA12 GOSR2 GPD1 GPR22 GPR68 GSN GSS GTF2H4 GULP1 HAND2 HBP1 HLA-B HLA-DQA1 HLA-F HNRNPC HS3ST1 HSPB2 ID2 IER3 ITGB3 ITPR3 JAKMIP3 KLKB1 L3MBTL2 LAD1 LBR LRRC37A2 LRRC46 MAS1L MAT2A MBTD1 MCHR1 MCOLN1 MFHAS1 MICA MITF MOCOS MRAS MRPL10 MRPL28 MSH5 MSRA MSRB3 MTMR9 MTSS1 MUC22 MYH11 MYL4 MYOM2 MYOZ1 NCR3 NDUFS3 NEIL2 NETO2 NFATC2 NFX1 NHLH2 NIPAL3 NKX2-5 NME2 NMT1 NPAP1 NPHP4 NPR3 NRM NRROS NSF NUP43 NUP93 OBSL1 ODF1 OR11A1 OR2H2 OSBPL7 PAFAH2 PDE11A PDGFRB PDIK1L PDZRN3 PHF19 PHKB PJVK PKD1 PKP1 PLCD3 PLEKHA1 PLN POU5F1 PPP2R1B PRAG1 PRKCA PRKRA PRRC2B PSAPL1 PSMC3 PSORS1C1 PSORS1C2 PTPN9 PTPRF QRFPR RAB14 RAB26 RAB44 RASA3 RASGEF1C RASGRF1 RBBP5 RCN2 RGL4 RNF39 RPGRIP1 RPRML RREB1 RRP12 RSPH1 RSPO2 S1PR2 SAP30L SAXO5 SBF1 SCFD2 SDR9C7 SEC16A SEMA3C SETD6 SFRP1 SH3BGRL3 SHBG SIPA1L1 SLC25A17 SLC26A4 SLC26A5 SLC27A6 SLC30A2 SLC35F1 SLC35G5 SLC37A1 SLC39A13 SLC39A6 SLC8A1 SMG6 SMIM22 SMIM43 SPATA32 SPTSSB ST13 STK38L STPG1 STRN STUM TANC1 TBX15 TCF19 TFPI TGFA THOC7 TIFA TM9SF2 TMEM126B TMEM198 TMEM245 TMEM81 TNNT2 TRIM31 TRIM63 TRPC1 TSPAN3 TSPAN8 UCK1 USP17L2 UVRAG VARS2 VWA7 WDR59 WNT3 WNT9B WT1 XKR6 YME1L1 YWHAE ZNF174 ZNF184 ZNF311 ZNF358 ZNF383 ZNF500 ZNF608
Column: 44161_2024_564_MOESM3_ESM.xlsx-Supplementary_Table_12-Unnamed_1

Paper: PMC11634767
